Paper: PMC11487257
Source: Rummagene, which extracts columns of genes from supplementary tables. Genes are given as human symbols even where the study used another organism, and not in the table's order.

Column: 41413_2024_353_MOESM1_ESM.docx-1-antibody
Genes (9): CD19, CD24, CD34, CD93, FCER2, FLT3, IL7R, SDC1, SPN
